Paper: PMC11027013
Source: Rummagene, which extracts columns of genes from supplementary tables. Genes are given as human symbols even where the study used another organism, and not in the table's order.

Column: CNR2-7-e2059.nxml-TABLE_1-Gene_name
Genes (10): COL5A1 SDC1 COL11A1 POSTN ITGA2 COL1A2 MMP1 KRT19 COL1A1 FN1

Column: CNR2-7-e2059-s005.docx-0-Genes
Genes (9): POSTN COL1A2 MMP1 FN1 COL5A1 ITGA2 COL1A1 COL11A1 KRT19
